Gene lists read by software from the paper's tables and supplementary files (Rummagene). Names were converted to human gene symbols, whatever the organism studied; row order is not kept.

Genes (27): ALAD, ALCAM, ARF1, BPI, CFH, CPA3, EPCAM, EPHB2, GNB2, H3-3A, HPGD, KRT15, KRT6A, LFNG, LIMA1, NANS, NIBAN2, PGK1, PHGDH, PSAT1, PTGR1, SERPINE1, SMPDL3B, STXBP1, THY1, VAMP3, VWF
Column: 41598_2025_Article_16751.nxml-Table_1-Exosome_gene

Paper: PMC12572383
